Gene lists read by software from the paper's tables and supplementary files (Rummagene). Names were converted to human gene symbols, whatever the organism studied; row order is not kept.

Genes (226): COL4A2 CDC42EP1 ITGB3 GPR155 G0S2 TPRA1 SESN3 ATG16L2 PMP22 IL16 TGM2 KNDC1 UCHL5 DDIT4 CD14 PLD1 CLEC4E MYLIP FSCN1 POGLUT1 PACSIN2 CALM1 IRAK2 LPCAT2 FCER1A KDM6B BACE1 TFRC ADORA3 KLF10 NPHS1 LY75 ST8SIA4 FHOD1 CD1B GDF15 RASSF2 SPRED1 SIT1 MYO9B TMEM54 STK26 BCORL1 SUCNR1 DUSP4 PLD4 GPR84 RAP1A TSPAN10 OSBPL5 FPR1 P2RX4 CCNH C18orf54 PRPS1 TPM3 HSPH1 SEMA3A ATN1 LRRC8C HYCC1 SFRP4 SDCBP2 QPRT CUL9 CLEC10A JKAMP TMEM229B LOC400499 USP53 NMNAT3 TTC9C OLFML2B PROSER3 GCA VSIG2 MYBPC3 ELF3 NEK8 KANSL3 NAT1 PTGS2 APOL4 SLC35E4 CD53 NCCRP1 SRCAP RRS1 SLC16A10 PRXL2B PHKG1 PRAM1 IRAK3 ZMYND15 TAFA4 GBP5 VWCE PHF1 SMAD6 MNT DEK RGPD5 CD300LF THBS3 PECAM1 ASPHD2 GIGYF1 ARV1 ME3 ARHGEF15 CASS4 PAQR6 TNS1 SINHCAF CLCF1 APBB3 BCL2 PON2 BBC3 GLI4 AGPAT4 EVI2B ARMC2 TPM1 CCR1 TERF1 MICAL1 SAT1 TNFRSF14 BCL2A1 TAL1 FGL2 GLIS3 DRAM1 CD200R1 PLK3 UPK3B CRLF2 TREML2 PLXNA1 DNAH1 NAV2 COL8A2 FBXL2 NT5DC2 TNFSF9 RAB30 NAIP NRP2 STEAP1B ARHGAP23 H1-10 SLAMF7 SLC39A10 ARRDC4 TRIM2 SCLY PBX4 NUDT5 ARHGAP24 NGFR CDX2 ANTXR2 SGPP2 H2AC8 C1QTNF12 SPAG5 RILPL2 SPN TMEM106A GK SCN1B TINCR CASZ1 DHX29 ZEB1 PSD3 CXCL13 BMF CLEC1A SULT1C2 GREM1 GLIPR1 MAN1C1 TNIP3 MID2 NMD3 ABCA7 CDK2AP1 SLC35F3 TMEM88 CAMK1 SLC25A46 C2orf15 MARCHF1 NINJ1 MYCBP CIBAR1 CYSLTR1 CKAP2 DAPP1 SMARCD3 CLMB LILRA5 AQP3 PTPRO RGS14 ADAMTS5 PAK1 SPTSSA DUOX1 MIF4GD NELL2 NUPR1 RGS18 CLMN ARHGEF3 SEMA6B KIF24 EEF1AKMT3 CXCL16 RAB31 TMEM45B ARID3A PGM2 RAB3IP
Column: Table_1.xlsx-255_DEGs-ID

Genes (226): PLXNA1 CLMN TNIP3 CYSLTR1 AGPAT4 HYCC1 CCR1 NT5DC2 PON2 SUCNR1 TERF1 TMEM88 PLD4 ARV1 MYO9B TRIM2 FCER1A GK RAB3IP CCNH TGM2 MYLIP H2AC8 PACSIN2 SULT1C2 ELF3 MAN1C1 CLCF1 CAMK1 GCA GREM1 FBXL2 SFRP4 RGPD5 PBX4 ADAMTS5 TMEM106A PHKG1 ARHGEF15 PECAM1 TPRA1 TPM3 VSIG2 RAP1A ARHGAP23 OSBPL5 PSD3 PTPRO JKAMP CLEC1A SOD2 KNDC1 KIF24 BACE1 AQP3 SRCAP ASPHD2 CDK2AP1 DHX29 CIBAR1 ATN1 RAB30 RGS18 MICAL1 CASZ1 ZEB1 PLD1 PRXL2B KLF10 MARCHF1 MIF4GD TFRC NRP2 SPRED1 ARID3A CLEC10A SLAMF7 NINJ1 ITGB3 TINCR CXCL13 NMD3 SESN3 PAK1 PHF1 FGL2 MYCBP PROSER3 LPCAT2 ANTXR2 HSPH1 RASSF2 USP53 C2orf15 SLC35F3 RILPL2 SPN CLEC4E SEMA6B KDM6B ABCA7 EEF1AKMT3 KANSL3 FPR1 P2RX4 ARMC2 COL4A2 SMAD6 DEK GLI4 APBB3 NGFR SINHCAF CALM1 TNS1 PMP22 BBC3 SLC25A46 TTC9C SDCBP2 RAB31 DUSP4 NEK8 NUPR1 TREML2 SAT1 PTGS2 CKAP2 TMEM229B PAQR6 MYBPC3 BCL2 TAL1 PRAM1 ATG16L2 SPAG5 SLC16A10 G0S2 LRRC8C APOL4 GLIS3 DAPP1 QPRT SMARCD3 NAIP SIT1 CLMB DRAM1 COL8A2 CASS4 BMF CD14 GBP5 ADORA3 SPTSSA VWCE SLC39A10 GPR155 GPR84 PLK3 NPHS1 BCL2A1 UCHL5 CXCL16 NCCRP1 MID2 NMNAT3 CD200R1 SGPP2 LY75 CD1B FHOD1 CRLF2 TMEM54 LILRA5 ME3 NELL2 CDX2 NUDT5 IL16 OLFML2B POGLUT1 IRAK2 NAT1 SEMA3A GIGYF1 ZMYND15 FSCN1 BCORL1 PRPS1 DDIT4 SLC35E4 TNFSF9 MNT CD300LF IRAK3 UPK3B STK26 EVI2B NAV2 C18orf54 TSPAN10 SCN1B TAFA4 DNAH1 RGS14 TMEM45B TPM1 PGM2 CDC42EP1 ARHGEF3 RRS1 STEAP1B ARRDC4 SCLY TNFRSF14 ARHGAP24 H1-10 CUL9 C1QTNF12 GLIPR1 GDF15 CD53 DUOX1 THBS3 ST8SIA4
Column: Table_1.xlsx-255_DEGs-SYMBOL

Paper: PMC11288808
